Gene lists read by software from the paper's tables and supplementary files (Rummagene). Names were converted to human gene symbols, whatever the organism studied; row order is not kept.

Genes (5): FIS1, MFF, MFN1, MFN2, VDAC1
Column: rbae052_supplementary_data.docx-1-Rat_Genes

Paper: PMC11162196
